Paper: PMC13757505
Gene lists read by software from the paper's tables and supplementary files (Rummagene). Names were converted to human gene symbols, whatever the organism studied; row order is not kept.

Column: mmc1.docx-0-Abbreviations
Genes (22): CD36 CS DGAT1 FABP4 FASN LPL ME1 MSTN MYF5 MYF6 MYH1 MYH4 MYH7 MYOD1 MYOG NRF1 RPS6KB1 SIRT1 SLC27A4 SREBF1 TFAM TFB1M

Column: mmc1.docx-1-Genes
Genes (16): CS DGAT1 LPL ME1 MSTN MYF5 MYF6 MYH1 MYH4 MYH7 MYOD1 MYOG NRF1 SIRT1 TFAM TFB1M
